Source: Rummagene, which extracts columns of genes from supplementary tables. Genes are given as human symbols even where the study used another organism, and not in the table's order.

Genes (5): FOS EGR1 RELA TP53 JUN
Column: spectrum.01678-25.nxml-TABLE_1-Symbol

Paper: PMC12889031
